Paper: PMC12149552
Source: Rummagene, which extracts columns of genes from supplementary tables. Genes are given as human symbols even where the study used another organism, and not in the table's order.

Column: mmc2.docx-6-Hub_Genes; mmc2.docx-7-Hub_Genes; mmc2.docx-8-Hub_Genes
Genes (9): ACADL ACSL4 ACSL5 AMT CYP24A1 DEPTOR HELZ2 TUBA1A TYMS
